Paper: PMC11950801
Gene lists read by software from the paper's tables and supplementary files (Rummagene). Names were converted to human gene symbols, whatever the organism studied; row order is not kept.

Column: PDE-42-305.nxml-TABLE_1-Unnamed_1
Genes (8): ALDH3A2, CLDN1, EBP, FLG, MBTPS2, SPINK5, ST14, STS
